Paper: PMC3941116 (part 2 of 4)
Gene lists read by software from the paper's tables and supplementary files (Rummagene). Names were converted to human gene symbols, whatever the organism studied; row order is not kept.

Column: supp_gr.162537.113_TableS2_List_of_UCSC_genes_with_RPKM_values_in_CE-_condition.xls-60001-66804-old_gene_symbol
Caption: Supplemental Material
Genes (1693): A1BG A4GALT AAR2 ABCF1 ABCG1 ABHD12 ABHD16A ABHD16B ABL1 ACO2 ACOT8 ACP4 ACR ACSS1 ACSS2 ACTL10 ACTR5 ADA ADA2 ADAM33 ADAMTS1 ADAMTS5 ADAMTSL2 ADARB1 ADIG ADISSP ADM2 ADNP ADORA2A ADRA1D ADRM1 ADSL AGER AGPAT1 AGPAT3 AHCY AIF1 AIFM3 AIRE AKT1S1 ALDH16A1 ALG12 ALYREF ANAPC11 ANGPT4 ANKEF1 ANKRD54 AP1B1 AP2A1 AP5S1 APCDD1L APMAP APOA1 APOA4 APOBEC3A APOBEC3B APOBEC3C APOBEC3D APOBEC3F APOBEC3G APOBEC3H APOC3 APOL1 APOL2 APOL3 APOL4 APOL5 APOL6 APOM APP ARFGAP1 ARFGAP3 ARFGEF2 ARFRP1 ARHGAP8 ARHGDIA ARID1B ARSA ARVCF ASCC2 ASIP ASPHD2 ASXL1 ATAT1 ATF4 ATF5 ATF6B ATG4B ATP5F1E ATP5MGL ATP5PF ATP5PO ATP6V1E1 ATP6V1G2 ATP9A ATRN ATRX ATXN10 AURKA AURKAIP1 AURKC AVP B3GALT4 B3GALT5 B4GALT5 BACE2 BACH1 BAG6 BAGE BAGE5 BAIAP2L2 BANF2 BAX BCAS1 BCAS4 BCL2L1 BCL2L12 BCL2L13 BCR BDP1 BFSP1 BHLHE23 BID BIK BIRC7 BLCAP BMP2 BMP7 BPI BPIFA1 BPIFA2 BPIFA3 BPIFB1 BPIFB2 BPIFB3 BPIFB4 BPIFB6 BPIFC BRD1 BRD2 BRSK1 BRWD1 BTBD3 BTG3 BTNL2 BTNL8 C16orf54 C19orf18 C1QTNF6 C2 C20orf141 C20orf144 C20orf173 C20orf204 C20orf96 C21orf58 C21orf91 C22orf15 C22orf23 C22orf31 C22orf39 C2CD2 C3 C4A C4B C6orf136 C6orf15 C6orf47 CABIN1 CABLES2 CABP7 CACNA1I CACNG2 CACNG6 CACNG7 CACNG8 CARD10 CARTPT CASS4 CBFA2T2 CBLN4 CBR1 CBR3 CBS CBX6 CBX7 CBY1 CCDC106 CCDC116 CCDC117 CCDC125 CCDC134 CCHCR1 CCL3L1 CCL3L3 CCL4L2 CCM2L CCN5 CCNL2 CCR2 CCR5 CCRL2 CCT8 CCT8L2 CD33 CD37 CD40 CD93 CDC25B CDC42EP1 CDC42EP5 CDC45 CDH22 CDH26 CDH4 CDK5RAP1 CDK7 CDPF1 CDS2 CDSN CEACAM18 CEBPB CECR2 CELSR1 CENPB CENPH CENPM CEP250 CERK CFAP298 CFAP410 CFAP61 CFB CGB1 CGB2 CGB5 CGB7 CGB8 CHADL CHAF1B CHCHD10 CHD5 CHD6 CHEK2 CHGB CHKB CHMP2A CHMP4B CHODL CHRNA4 CIMIP1 CIMIP4 CLDN14 CLDN17 CLDN5 CLDN8 CLDND2 CLEC11A CLIC1 CLIC6 CLTCL1 CNBD2 CNOT3 COL11A2 COL18A1 COL20A1 COL6A1 COL6A2 COL9A3 COMMD7 COMT COX4I2 COX6B2 CPNE1 CPT1B CPT1C CPXM1 CRELD2 CRKL CRLF2 CRLS1 CRNKL1 CRYAA CRYBA4 CRYBB1 CRYBB2 CRYBB3 CRYZL1 CSDC2 CSE1L CSF2RB CSNK1E CSNK2A1 CSNK2B CST1 CST11 CST2 CST3 CST4 CST5 CST7 CST8 CST9 CST9L CSTB CSTF1 CSTL1 CTCFL CTNNBL1 CTSA CTSZ CTU1 CXADR CYB5R3 CYP21A2 CYP24A1 CYP2D6 CYSRT1 CYTH4 CYYR1 D2HGDH DAXX DBNDD2 DDAH2 DDR1 DDRGK1 DDT DDTL DDX17 DDX27 DEFB115 DEFB116 DEFB118 DEFB119 DEFB121 DEFB123 DEFB124 DEFB125 DEFB126 DEFB127 DEFB128 DEFB129 DEFB132 DENND6B DEPDC5 DERL3 DESI1 DGAT1 DGCR2 DGCR6 DGCR6L DGCR8 DHX16 DHX35 DIDO1 DIP2A DKKL1 DLGAP4 DMC1 DNAAF3 DNAAF9 DNAJB7 DNAJC28 DNAJC5 DNAL4 DNMT3B DNMT3L DNTTIP1 DOC2B DOK5 DONSON DOP1B DPM1 DPRX DRG1 DSCAM DSN1 DSTN DTD1 DTYMK DUSP15 DUSP18 DUXA DVL1 DXO DYNLRB1 DYRK1A DZANK1 E2F1 EBF4 EDEM2 EDN3 EEF1A2 EFCAB6 EGFL8 EHMT2 EIF2S2 EIF3D EIF3L EIF4ENIF1 EIF6 ELFN2 ELMO2 EMC10 EMID1 EMILIN3 ENTHD1 ENTPD6 EP300 EPB41L1 EPCIP EPN1 EPPIN EPS8L1 ERG ERGIC3 ERVH48-1 ESF1 ESS2 ETFB ETS2 EVA1C EWSR1 EXO5 EYA2 F10 FAM110A FAM209A FAM209B FAM217B FAM3B FASTKD5 FBLN1 FBXO7 FCAR FCGRT FERMT1 FITM2 FIZ1 FKBP1A FKBPL FLOT1 FLRT3 FLT3LG FNDC11 FOXA2 FOXRED2 FOXS1 FPR1 FPR2 FPR3 FTCD FTL FUZ GAB4 GABBR1 GABPA GAL3ST1 GALP GALR3 GARIN5A GARIN5B GART GAS2L1 GATA5 GATD3 GCAT GCGR GCNT7 GDAP1L1 GDF5 GET1 GFRA4 GGA1 GGT1 GGT5 GGT7 GGTLC1 GGTLC2 GHRH GID8 GINS1 GMEB2 GNAS GNAZ GNB1L GNL1 GNRH2 GOLGA8G GP1BB GP6 GPANK1 GPR32 GPSM3 GRAMD4 GRAP2 GRIK1 GRK3 GSC2 GSS GSTT1 GSTT2 GSTT2B GSTT4 GTF2H2 GTF2H4 GTPBP1 GTPBP6 GTSE1 GTSF1L GUCD1 GYS1 GZF1 H1-0 H2BC12L HAO1 HAS1 HCK HDAC10 HDHD5 HELZ2 HEMK2 HGD HIC2 HIRA HLA-A HLA-B HLA-C HLA-DMA HLA-DMB HLA-DOA HLA-DOB HLA-DPA1 HLA-DPB1 HLA-DQA1 HLA-DQA2 HLA-DQB1 HLA-DQB2 HLA-DRA HLA-DRB1 HLA-DRB3 HLA-DRB4 HLA-E HLA-F HLA-G HLCS HM13 HMGN1 HMGXB4 HMOX1 HMX1 HNF4A HORMAD2 HPS4 HRC HRH3 HSCB HSD17B8 HSF1 HSF2BP HSPA12B HSPA13 HSPA1A HSPA1B HSPA1L HSPBP1 HUNK ICOSLG ID1 IDH3B IER3 IFNAR1 IFNAR2 IFNGR2 IFT27 IFT52 IGLL1 IGSF5 IL10RB IL11 IL17RA IL17REL IL2RB IL4I1 ING5 INPP5J INSM1 IRF3 ISM1 ISOC2 ISX ITCH ITGB2 ITPA ITSN1 IZUMO2 JAG1 JAM2 JOSD1 JOSD2 JPH2 KASH5 KCNA7 KCNB1 KCNC3 KCNE1 KCNE2 KCNG1 KCNJ15 KCNJ4 KCNJ6 KCNK15 KCNQ2 KCNS1 KCTD17 KDELR3 KGD4 KIAA0930 KIAA1671 KIAA1755 KIF16B KIF22 KIF3B KIFC1 KIR2DL1 KIR2DL2 KIR2DL3 KIR2DL4 KIR2DL5A KIR2DL5B KIR2DS1 KIR2DS2 KIR2DS3 KIR2DS4 KIR2DS5 KIR3DL1 KIR3DL2 KIR3DL3 KIR3DS1 KIZ KLHDC7B KLHL22 KLK1 KLK10 KLK11 KLK12 KLK13 KLK14 KLK15 KLK2 KLK3 KLK4 KLK5 KLK6 KLK7 KLK8 KLK9 KMT5C KPNA2 KREMEN1 KRT39 KRT40 KRTAP1-1 KRTAP1-3 KRTAP1-5 KRTAP10-1 KRTAP10-10 KRTAP10-11 KRTAP10-12 KRTAP10-2 KRTAP10-3 KRTAP10-4 KRTAP10-5 KRTAP10-6 KRTAP10-7 KRTAP10-8 KRTAP10-9 KRTAP11-1 KRTAP12-1 KRTAP12-2 KRTAP12-3 KRTAP12-4 KRTAP13-1 KRTAP13-2 KRTAP13-3 KRTAP13-4 KRTAP15-1 KRTAP19-1 KRTAP19-2 KRTAP19-3 KRTAP19-4 KRTAP19-5 KRTAP19-6 KRTAP19-7 KRTAP19-8 KRTAP2-1 KRTAP2-4 KRTAP20-1 KRTAP20-2 KRTAP20-3 KRTAP21-1 KRTAP21-2 KRTAP22-1 KRTAP23-1 KRTAP24-1 KRTAP25-1 KRTAP26-1 KRTAP27-1 KRTAP3-1 KRTAP3-2 KRTAP3-3 KRTAP4-11 KRTAP4-12 KRTAP4-7 KRTAP6-1 KRTAP6-2 KRTAP6-3 KRTAP8-1 L3MBTL1 L3MBTL2 LAIR1 LAIR2 LAMA5 LAMP5 LARGE1 LBP LCA5L LENG1 LENG8 LENG9 LGALS1 LGALS2 LHB LHFPL7 LIF LILRA1 LILRA2 LILRA3 LILRA4 LILRA5 LILRA6 LILRB1 LILRB2 LILRB3 LILRB4 LILRB5 LIM2 LIME1 LIMK2 LIN7B LIPI LMF2 LOC102724197 LPIN3 LRRC3 LRRC4B LRRC75B LRRN4 LSM14B LSM2 LSS LST1 LTA LTB LTF LTN1 LY6G5B LY6G5C LY6G6C LY6G6D LY6G6F LZTR1 MACROD2 MAFB MAFF MAFG MAGT1 MANBAL MAP1LC3A MAP3K7CL MAPK1 MAPK11 MAPK12 MAPK8IP2 MAPRE1 MARVELD2 MAS1L MATN4 MAVS MB MBOAT7 MC3R MCAT MCCC2 MCCD1 MCHR1 MCM3AP MCM5 MCM8 MDC1 MED15 MED25 MEI1 MFNG MGAT3 MGME1 MICA MICAL3 MICALL1 MICB MIEF1 MIF MIMS2 MIOX MIS18A MKKS MLC1 MMP11 MMP24 MMP9 MN1 MOCS3 MOG MORC2 MORC3 MOV10L1 MPIG6B MPPED1 MPST MRAP MRGBP MROH8 MRPL20 MRPL39 MRPL40 MRPS18B MRPS26 MRPS6 MRTFA MSH5 MTCL2 MTFP1 MTG2 MTMR3 MUC21 MUCL3 MX1 MX2 MYADM MYBL2 MYBPC2 MYH14 MYH7B MYH9 MYL9 MYLK2 MYO18B MYT1 MZF1 NAGA NAIP NANP NAPB NAPSA NAT14 NBR1 NCAM2 NCAPH2 NCF4 NCOA3 NCOA5 NCOA6 NCR1 NCR3 NDRG3 NDUFA3 NDUFA6 NDUFAF5 NDUFB4 NDUFV3 NECAB3 NEFH NELFCD NELFE NEU1 NEURL2 NF2 NFAM1 NFATC2 NFKBIL1 NFS1 NINL NIPSNAP1 NKAIN4 NKG7 NKX2-2 NKX2-4 NLRP11 NLRP12 NLRP13 NLRP2 NLRP4 NLRP5 NLRP7 NLRP8 NLRP9 NNAT NOL12 NOL4L NOP56 NOSIP NOTCH4 NPB NPBWR2 NPEPL1 NPTXR NR1H2 NRIP1 NRM NRSN2 NSFL1C NTF4 NTSR1 NUP50 NUP62 NXT1 OCLN OGFR OLIG1 OLIG2 OPRL1 OR10C1 OR11A1 OR11H1 OR12D2 OR12D3 OR14J1 OR2B3 OR2H1 OR2H2 OR2J2 OR2J3 OR2W1 OR5V1 OSBP2 OSBPL2 OSCAR OSER1 OSM OTOR OVOL2 OXT P2RX6 P4HB PABPC1L PACSIN2 PAK5 PANK2 PANX2 PARD6B PARVB PARVG PATZ1 PAX1 PAXBP1 PBX2 PCBP3 PCED1A PCIF1 PCK1 PCMTD2 PCNA PCNT PCP4 PCSK2 PCYT2 PDE9A PDGFB PDRG1 PDXK PDXP PDYN PEDS1 PEDS1-UBE2V1 PEG3 PES1 PEX26 PFDN4 PFDN6 PFKL PGAM4 PHACTR3 PHETA2 PHF20 PHF21B PHF5A PI3 PI4KA PICK1 PIGP PIGT PIGU PIH1D1 PIK3IP1 PIM3 PISD PITPNB PIWIL3 PKDREJ PKIG PKNOX1 PLA2G3 PLA2G6 PLAGL2 PLCB1 PLCB4 PLCG1 PLTP PLXNB2 PMEPA1 PMM1 PNKP PNPLA3 PNPLA5 PNRC2 POFUT1 POFUT2 POLD1 POLDIP3 POLR1H POLR2F POLR3F POLR3H POTEG POTEH POU5F1 PPARA PPDPF PPFIA3 PPIL2 PPM1F PPP1R10 PPP1R11 PPP1R12C PPP1R16B PPP1R18 PPP1R27 PPP1R3D PPP2R1A PPP6R1 PPP6R2 PPT2 PRAME PRDM15 PRELID3B PREX1 PRKCG PRMT1 PRMT2 PRND PRNP PROCR PRODH PROKR2 PRPF31 PRPF6 PRR12 PRR14L PRR3 PRR5 PRRC2A PRRG2 PRRT1 PSMA7 PSMB8 PSMB9 PSMF1 PSMG1 PSORS1C1 PSORS1C2 PTGIS PTH2 PTK6 PTOV1 PTPN1 PTPRA PTPRH PTPRT PTTG1IP PVALB PWP2 PXMP4 PYCR1 PYGB R3HDML RAB22A RAB36 RAB5IF RABL2B RAC2 RAD17 RAE1 RALGAPA2 RALGAPB RALY RANBP1 RANGAP1 RASD2 RASL10A RASSF2 RBBP8NL RBBP9 RBCK1 RBFOX2 RBL1 RBM11 RBM12 RBM38 RBM39 RBPJL RBX1 RCAN1 RCN3 RDH13 REM1 RFPL1 RFPL2 RFPL3 RGL2 RGL4 RGS19 RHBDD3 RIBC2 RIMBP3 RIMBP3B RIMBP3C RIMS4 RIN2 RING1 RIPK4 RIPOR3 RIPPLY3 RNF114 RNF185 RNF208 RNF215 RNF24 RNF39 RNF5 ROMO1 RPL13A RPL28 RPL3 RPN2 RPP21 RPRD1B RPS11 RPS18 RPS19BP1 RPS21 RPS5 RPS9 RRAS RRBP1 RRP1 RRP1B RRP7A RSPH1 RSPH14 RSPO4 RTCB RTEL1 RTF2 RTL10 RTL6 RTN4R RUMY4 RUNX1 RUVBL2 RWDD2B RXRB S100B SACK1C SACK1D SACK1F SALL4 SAMD10 SAMHD1 SAMM50 SAMSN1 SAPCD1 SBF1 SCAF1 SCAF4 SCAND1 SCAND3 SCARF2 SCO2 SCP2D1 SCRT1 SCRT2 SCUBE1 SDC4 SDCBP2 SDF2L1 SEC14L2 SEC14L3 SEC14L4 SEC23B SEL1L2 SELENOM SELENOO SEMG1 SEMG2 SEPTIN3 SEPTIN5 SERF1A SERF1B SERHL2 SERINC3 SERPIND1 SETD4 SEZ6L SF3A1 SFI1 SFTA2 SGK2 SGSM1 SGSM3 SH3BGR SH3BP1 SHANK1 SHANK3 SHISAL1 SHLD1 SIGLEC1 SIGLEC10 SIGLEC11 SIGLEC12 SIGLEC14 SIGLEC16 SIGLEC5 SIGLEC6 SIGLEC7 SIGLEC8 SIGLEC9 SIM2 SIRAL2 SIRPA SIRPB1 SIRPB2 SIRPD SIRPG SIRT7 SKIC2 SLA2 SLC12A5 SLC13A3 SLC16A8 SLC17A7 SLC17A9 SLC19A1 SLC23A2 SLC24A3 SLC25A1 SLC25A17 SLC25A18 SLC27A5 SLC2A10 SLC2A11 SLC2A4RG SLC32A1 SLC35E4 SLC35H1 SLC37A1 SLC39A7 SLC44A4 SLC4A11 SLC52A3 SLC5A1 SLC5A3 SLC5A4 SLC6A16 SLC7A4 SLC9A8 SLCO4A1 SLPI SLX4IP SLX9 SMARCB1 SMC1B SMDT1 SMIM11 SMN1 SMN2 SMOX SMTN SNAI1 SNAP25 SNAP29 SNPH SNRNP70 SNRPB SNRPB2 SNRPD3 SNTA1 SNU13 SNX21 SNX5 SOD1 SON SOX10 SOX12 SOX18 SPAG4 SPATA2 SPATA25 SPATC1L SPECC1L SPEF1 SPIB SPINT3 SPINT4 SPO11 SPTLC3 SRC SREBF2 SRMS SRRD SRSF10 SRSF6 SRXN1 SS18L1 SSTR3 SSTR4 ST13 STAU1 STK35 STK4 STMN3 STX16 SULF2 SULT4A1 SUMO3 SUN2 SUN5 SUSD2 SYCP2 SYN3 SYNDIG1 SYNGR1 SYNJ1 SYS1 SYT3 SYT5 TAB1 TAF4 TAF9 TAF9B TAFA5 TANGO2 TAP1 TAP2 TAPBP TAS1R3 TASP1 TBC1D10A TBC1D17 TBC1D20 TBC1D22A TBC1D3 TBC1D3B TBC1D3C TBC1D3G TBC1D3H TBX1 TCEA2 TCF15 TCF19 TCF20 TCFL5 TCN2 TCP10L TEAD2 TEF TFAP2C TFF1 TFF2 TFF3 TFIP11 TFPT TGIF2 TGM2 TGM3 TGM6 THAP4 THAP7 THBD THOC5 TIAM1 TIMP3 TLDC2 TM9SF4 TMC2 TMC4 TMEM106A TMEM121B TMEM167B TMEM184B TMEM190 TMEM230 TMEM242 TMEM50B TMEM74B TMEM86B TMPRSS15 TMPRSS2 TMPRSS3 TMPRSS6 TMX4 TNF TNFRSF13C TNFRSF6B TNNC2 TNNI3 TNNT1 TNRC6B TNXB TOB2 TOM1 TOMM22 TOMM34 TOP1 TOP3B TOX2 TP53INP2 TP53RK TP53TG5 TPD52L2 TPST2 TPTE TPX2 TRABD TRAPPC10 TRAPPC2 TRIB3 TRIM10 TRIM15 TRIM26 TRIM27 TRIM28 TRIM31 TRIM39 TRIM40 TRIOBP TRMT2A TRMT6 TRMU TRPC4AP TRPM2 TRPM4 TSBP1 TSEN34 TSHZ2 TSKS TSPEAR TSPO TSSK2 TST TTC28 TTC3 TTC38 TTI1 TTLL1 TTLL12 TTLL8 TTLL9 TTPAL TTYH1 TUBA8 TUBB TUBB1 TUBB4B TUBGCP6 TUG1 TXN2 TXNRD2 TYMP U2AF1 U2AF2 UBASH3A UBD UBE2C UBE2G2 UBE2L3 UBE2M UBE2S UBE2V1 UBOX5 UCKL1 UFD1 UMODL1 UPB1 UPK3A UQCC1 UQCR10 URB1 USP16 USP18 USP21 USP25 USP29 VAPB VARS1 VARS2 VN1R1 VN1R2 VN1R4 VPREB1 VPREB3 VPS16 VPS26C VPS52 VRK3 VSTM1 VSTM2L VSX1 VWA7 WBP2NL WDR4 WDR46 WFDC10A WFDC10B WFDC11 WFDC12 WFDC13 WFDC2 WFDC3 WFDC5 WFDC6 WFDC8 WFDC9 WHR1 WNT7B XBP1 XKR3 XKR7 XPNPEP3 XRCC6 XRN2 YBEY YDJC YPEL1 YTHDF1 YWHAB YWHAH ZBED4 ZBP1 ZBTB12 ZBTB21 ZBTB22 ZBTB45 ZBTB46 ZC3H7B ZCCHC3 ZDHHC14 ZDHHC8 ZFP28 ZFP57 ZFP62 ZFP64 ZG16 ZGPAT ZHX3 ZIK1 ZIM2 ZIM3 ZMAT5 ZMYND8 ZNF132 ZNF133 ZNF134 ZNF135 ZNF154 ZNF160 ZNF17 ZNF175 ZNF211 ZNF217 ZNF256 ZNF264 ZNF274 ZNF28 ZNF280A ZNF280B ZNF304 ZNF311 ZNF320 ZNF324 ZNF324B ZNF329 ZNF331 ZNF334 ZNF335 ZNF337 ZNF341 ZNF343 ZNF347 ZNF350 ZNF415 ZNF416 ZNF417 ZNF418 ZNF419 ZNF432 ZNF444 ZNF446 ZNF460 ZNF468 ZNF470 ZNF471 ZNF473 ZNF480 ZNF497 ZNF512B ZNF524 ZNF528 ZNF530 ZNF534 ZNF543 ZNF544 ZNF547 ZNF548 ZNF549 ZNF550 ZNF551 ZNF552 ZNF577 ZNF578 ZNF579 ZNF580 ZNF581 ZNF582 ZNF583 ZNF584 ZNF586 ZNF587 ZNF600 ZNF606 ZNF610 ZNF611 ZNF613 ZNF614 ZNF615 ZNF616 ZNF628 ZNF649 ZNF665 ZNF667 ZNF671 ZNF677 ZNF70 ZNF701 ZNF71 ZNF74 ZNF749 ZNF761 ZNF765 ZNF766 ZNF772 ZNF773 ZNF776 ZNF784 ZNF787 ZNF8 ZNF808 ZNF813 ZNF816 ZNF83 ZNF831 ZNF835 ZNF836 ZNF837 ZNFX1 ZNRF3 ZSCAN1 ZSCAN18 ZSCAN22 ZSCAN4 ZSCAN5A ZSCAN5B ZSWIM1 ZSWIM3

Column: supp_gr.162537.113_TableS8_86_candidates_still_needed_to_be_examined.xls-TableS8-genesymbol
Caption: Supplemental Material
Genes (72): ACTN1 ADGRA1 AGFG1 AKAP8L AMOTL2 ANKRD13A ARL3 BCAS1 BRWD1 C22orf23 CACNA1A CBLB CCNQ CERT1 CNRIP1 CSTF1 CSTF3 DHX15 DOCK4 DPF1 FASN GOLGA3 GPR153 GRIN2C GSR GSTO1 HAGH HPCAL4 HSD11B1L IFT27 ILF2 IRAK1 KCNIP3 KIF5C LTN1 MAD1L1 MAST2 MLLT1 MUC6 MYH9 NDUFS7 NEU4 NOP14 PACSIN3 PDCD7 PDE1C PDZD7 PHKA2 PSPC1 PTPRN RERE RMND5B RNF10 RPS10 RYK SCRN2 SEMA6A SIMC1 SLC38A5 SNX13 SSBP2 STIM1 SUCLG1 TBL1XR1 TM7SF3 TMEM67 TOP6BL TOX TRIP11 UBTF ULK3 ZFR

Column: supp_gr.162537.113_TableS9_19791_novel_sites_identified_in_this_study_hg19.xls-TableS9_ICEmethod_8847sites-genesymbol; supp_gr.162537.113_TableS1B_8847_novel_editing_sites_identified_by_ICE-method_hg19.xls-TableS1B-genesymbol
Caption: Supplemental Material
Genes (529): AAK1 AARSD1 ABCB5 ABCB9 ABCC1 ACBD4 ACSF3 ACSL6 ADGRE2 AGO4 AHR AHRR AKAP9 AKR1A1 ANAPC5 ANKDD1A ANKEF1 ANKHD1-EIF4EBP3 ANKRD40CL ANKRD44 ANXA2 ANXA4 AP3B2 APOBEC3G APOL1 APOL6 APPBP2 ARFGEF2 ARHGAP8 ARHGEF7 ARMC10 ARMC9 ARPC2 AS3MT ASCC1 ATG14 ATM ATP5MJ ATP6V0A1 ATXN2 AVL9 BAZ2B BBS9 BCLAF3 BICRAL BNIP2 BPNT1 BTBD1 C15orf40 C20orf203 C21orf58 CACNB4 CALML4 CARF CASP2 CASP8AP2 CATIP CATSPER3 CATSPERG CBX5 CCDC125 CCDC127 CCDC24 CCL28 CD46 CDC14B CDK10 CDK13 CENPN CENPV CEP85 CERS4 CFAP74 CFLAR CHRNB4 CHST11 CHST6 CKAP5 CLDN12 CLIP2 CLXN CNKSR3 CNOT6 COPE COQ4 CORO1C COX11 COX7A2L CRCP CROCC CSAD CSNK1D CTDSPL2 CUL5 CUX1 CWF19L1 CYCS DAPK2 DCAKD DDX47 DENND6A DFFA DHDDS DHFR DIABLO DIP2B DLGAP3 DMAC2L DMTF1 DMXL2 DNAAF10 DNAH9 DNAJC2 DNAJC22 DPH1 DPYSL5 DRAM1 DRC8 DTNB DUSP19 EFCAB14 EFHC1 EGR1 EIF3K EIF6 EML4 ENAH ENDOV EPG5 ERCC4 ETFA EXOC1 EXOC6B EYA2 EZR FAABTP FADS1 FAM120B FAM185A FBXO46 FBXO9 FBXW8 FCAR FHDC1 FKBP4 FLAD1 FN1 FOXRED2 G3BP1 GALNT10 GATD1 GDPD1 GFOD2 GGA1 GIGYF2 GINS1 GJD3 GK5 GLRX3 GLTP GNB1 GNPNAT1 GNPTG GPALPP1 GPC6 GPT2 GRK3 GTF2H2C_2 GTF2IRD1 GTF3C1 GUSB H6PD HAMP HAUS2 HAVCR2 HDAC5 HDAC9 HEATR3 HINT1 HIP1 HLA-DOA HM13 HOMEZ HPS4 ICE2 ICMT IDNK IFNAR2 IFT22 IL10RB INIP INPP5B INSR INTS4 IRAK1BP1 IRAK4 ITGA3 JMJD1C KANK1 KATNBL1 KLF3 KLHL23 KLHL27 KPNA3 LCLAT1 LIMA1 LMLN LMNA LONP2 LPP LRP11 LRRC57 LRRFIP2 LSM14A LSM7 LUC7L LYRM7 MACF1 MAP6 MAPK1 MAPK9 MARK3 MATR3 MAVS MBNL2 MDM4 MED18 MED26 METTL2A METTL6 METTL8 MFN2 MFSD11 MFSD12 MIGA2 MINDY1 MIS18BP1 MMD2 MORF4L2 MPST MRI1 MRPL30 MRTFA MTCH1 MTCL2 MTF2 MVP MYL9 MYO5A MZF1 N4BP2L2 NAGLU NAV1 NBL1 NBPF1 NBPF15 NBPF20 NBPF3 NCMAP NCOA1 NDE1 NDUFAB1 NDUFAF1 NDUFV3 NEMF NFAM1 NFATC2IP NFATC3 NFIC NICN1 NIPBL NIPSNAP2 NMNAT1 NMRAL1 NOM1 NPLOC4 NPM1 NR3C1 NUP43 NUP58 NUTF2 NXN NXPE3 OGA OSBP2 OSBPL11 OSGEPL1 P2RX5 PAICS PCDHA9 PCNX2 PDE4DIP PEX14 PFAS PGPEP1 PHACTR4 PHAX PHF6 PLA2G4C PLD3 PLEKHA2 PLEKHA5 PMS2 PNPT1 POGZ POLG2 POLQ POLR1A POLR2F POLR2J2 POLR2J3 POLR3E PPARA PPIL2 PPIL3 PPIL4 PPP1R12B PPP2R5C PPP6R2 PPT2 PRKRIP1 PROM2 PRORP PSMA5 PSMB2 PSME3IP1 PSMG2 PSPC1 PSPH PTGIS PTPN2 PTPRA QPRT RAB11FIP3 RAB11FIP4 RAB3GAP2 RAB40C RABEP2 RABGEF1 RABIF RABL2A RAF1 RBFA RBM27 RBM47 RBM5 RBMS2 RCSD1 RDX REPS2 RFWD3 RHOBTB3 RIC8B RIGI RIPOR2 RNF10 RNF114 RNF125 RNF213 RNF216 RNF24 RNF34 RNFT2 RPAIN RPL27A RPL38 RPL7L1 RRM2 RRN3 SACK1D SANBR SARNP SASH1 SBDS SBF2 SCIMP SDE2 SEC23B SERF2 SERINC2 SERPINF2 SFI1 SFT2D1 SFXN5 SHE SHPK SIGLEC11 SLC19A2 SLC19A3 SLC20A2 SLC25A51 SLC25A53 SLC27A1 SLC28A2 SLC35D4 SLC35E1 SLC35E3 SLC37A3 SLC39A11 SMIM7 SMN2 SMYD4 SNED1 SNRPA1 SNRPD3 SNRPN SNTB2 SNX25 SNX29 SNX5 SOX13 SPG11 SPG21 SPG7 SPNS1 SPTAN1 ST6GALNAC5 STAT3 STK24 STK38L STK4 STUM STX8 STXBP4 SUPT6H SYT15 TACC2 TAF15 TAF6 TAOK1 TAOK3 TARDBP TCEA3 TECR TENT4A TFR2 TGFBRAP1 THTPA TIPE1 TJP1 TLL1 TM7SF3 TMCO4 TMEM131 TMEM170A TMEM38A TMEM63A TMEM91 TMOD3 TMT1A TNRC18 TOM1L1 TOMM40 TOR1AIP2 TOX4 TPM4 TRIM27 TRIM73 TRMT2B TRMT9B TRPV3 TSLIG1 TTC19 TTF2 TXNDC15 TXNRD2 UBOX5 UNG UNK UPK3BL1 USHBP1 USP14 USP39 USPL1 UTY VPS29 VPS35L VPS41 VPS53 WASF2 WDR4 WDR86 WFDC8 WWOX XPR1 YIPF6 YLPM1 YTHDC1 ZBTB1 ZBTB24 ZBTB8B ZC3HC1 ZCCHC7 ZDHHC16 ZFP30 ZFP64 ZMYM2 ZMYM6 ZNF154 ZNF177 ZNF233 ZNF264 ZNF266 ZNF277 ZNF3 ZNF329 ZNF417 ZNF431 ZNF439 ZNF440 ZNF454 ZNF468 ZNF500 ZNF519 ZNF527 ZNF549 ZNF552 ZNF568 ZNF573 ZNF577 ZNF587 ZNF605 ZNF644 ZNF684 ZNF69 ZNF83 ZNRF1 ZSCAN30 ZYG11B

Column: supp_gr.162537.113_TableS9_19791_novel_sites_identified_in_this_study_hg19.xls-TableS9_ICESeq_nonCDS_11583-genesymbol
Caption: Supplemental Material
Genes (1382): AAK1 AARSD1 ABCC9 ABHD11 ABHD18 ABHD2 ABI1 ACAP3 ACBD4 ACBD7 ACOX1 ACSL3 ACSL6 ACTG1 ACTL6B ACTR1B ACTR3 ADAM19 ADAM28 ADAT1 ADD1 ADGRB1 ADGRB3 ADGRL1 AFMID AGAP1 AGAP5 AGAP9 AGFG1 AHI1 AHR AHRR AKAP5 AKAP8L AKR7A2 AKT3 ALDH6A1 ALDH7A1 ALG10B ALG13 ANAPC16 ANAPC5 ANAPC7 ANGEL1 ANK1 ANK2 ANK3 ANKDD1A ANKHD1 ANKIB1 ANKRD16 ANKRD18A ANKRD23 ANKRD26 ANKRD36 ANKRD36B ANKRD36C ANKRD46 ANKS1B ANKS4B ANLN ANTXR1 AP3B1 AP4M1 AP5B1 AP5S1 APBA3 APC APOOL APPL1 AQP4 ARGLU1 ARHGAP1 ARHGEF1 ARHGEF12 ARHGEF7 ARIH2 ARK2N ARL17B ARL8A ARPC3 ARRDC1 AS3MT ASAP1 ASB3 ASIC2 ASPA ASPHD1 ASRGL1 ATAD3B ATG14 ATG4C ATM ATP1A2 ATP1A3 ATP1B3 ATP2A2 ATP5F1A ATP5MC2 ATP5MK ATP7A ATP8B2 ATP9B ATRNL1 ATXN3 AUTS2 AXL B3GAT1 BABAM1 BAZ1B BAZ2B BBS1 BCAT2 BDH1 BICDL1 BICRAL BIN1 BIRC6 BIVM BLCAP BMERB1 BMPR2 BPNT1 BRINP3 BRSK1 BRWD1 BSDC1 BTBD7 C11orf58 C12orf76 C15orf40 C16orf46 C19orf12 C1orf159 C2CD5 C6orf62 C9orf72 CA5B CABIN1 CACNA1B CACNA2D2 CACNB1 CACNB4 CADM2 CALCOCO2 CALM2 CAMK1D CAMK2A CAMKK1 CAMLG CAPNS1 CARD19 CARM1 CASP9 CBY1 CCAR1 CCDC102B CCDC124 CCDC125 CCDC22 CCDC24 CCDC25 CCDC30 CCDC32 CCDC88A CCDC97 CCNC CCPG1 CCT3 CD22 CD302 CD46 CDH11 CDH22 CDH9 CDK10 CDK13 CDK18 CELF1 CELF2 CELF6 CENATAC CENPN CENPO CENPV CEP70 CEP78 CEP89 CEP97 CERCAM CERS4 CERT1 CFAP36 CFAP418 CFLAR CHADL CHD4 CHFR CHGA CHKA CHN1 CHN2 CHST6 CINP CLASP2 CLCN2 CLDN11 CLDN12 CLK1 CLN8 CLXN CMC2 CNDP1 CNPY2 CNTN1 CNTNAP1 CNTNAP2 COA1 COG7 COLQ COPE COPS4 COPS5 COPS7A COQ4 COX11 COX15 COX18 COX7A2 COX7B CPEB3 CPNE1 CPNE7 CPSF2 CPSF7 CPT1A CRCP CRIM1 CRTC1 CSAD CSMD1 CSNK1E CSPG5 CSRNP3 CTC1 CTIF CTNNA2 CTNNA3 CTNND2 CTSA CTSB CTSS CWF19L1 CYCS CYP4X1 CYRIB DCAF10 DCAF16 DCAF5 DCAKD DCLRE1C DCTN3 DCUN1D2 DDHD2 DDT DDX19A DDX24 DDX46 DENND2C DENND3 DENND4A DENND6A DFFA DGKB DGKZ DHDDS DHFR DHFR2 DHTKD1 DHX15 DLGAP1 DLGAP3 DLGAP5 DMAC2L DMTF1 DNAAF5 DNAH9 DNAJA1 DNAJC17 DNAJC24 DNAJC6 DNAJC7 DNM1 DNM1L DNM3 DOCK10 DOCK4 DONSON DOP1B DPH1 DPH2 DPH7 DPM1 DPP10 DPY19L2 DPY19L4 DSEL DST DTD2 DUSP18 DUSP28 DYNC2I1 DYNC2LI1 DYNLT2B DYRK1A DZIP3 ECHDC2 ECI2 EEF2K EEIG1 EFR3B EID2B EIF2B1 EIF2S3 EIF3K EIF4G3 EIF4H ELAVL3 ELOVL5 ELP2 EML2 ENAH ENDOV ENOSF1 ENPP2 EPB41L2 EPN2 EPS15 ERBB4 ERCC1 ERCC3 ERCC4 ETNPPL EVI5 EXOSC10 EXOSC2 EXOSC6 FA2H FAABTP FADS1 FADS2 FAM120AOS FAM13B FAM153A FAM162A FAM171A1 FAM20B FAM221A FAM53B FARP2 FASTK FAT3 FBXL12 FBXL16 FBXL18 FBXL2 FBXL7 FBXO11 FBXO21 FBXO41 FBXO9 FBXW2 FCF1 FCHO1 FDFT1 FDPS FGD6 FGF14 FITM2 FKBP11 FKBP3 FKBP4 FLCN FLNA FMNL2 FNBP1 FNTA FOCAD FOXK1 FOXRED1 FOXRED2 FRMD3 FRMD4A FRMD5 FRRS1L FSD1L FXYD7 FYRD1 GABARAP GABARAPL2 GABRB3 GABRD GAK GAL3ST1 GARNL3 GATD1 GBP4 GCLC GDE1 GDF1 GDPD1 GFM2 GFOD2 GGA2 GGT7 GINS1 GIPC1 GIT2 GJA1 GJD3 GK5 GKN1 GLDN GLS2 GLUD1 GM2A GNB1 GNB4 GNE GNL3 GNL3L GNPNAT1 GNPTG GOLGA3 GOLM2 GOLPH3L GPALPP1 GPATCH8 GPC1 GPHN GPI GPLD1 GPM6A GPR158 GPRC5B GRAMD2B GRAMD4 GRIA2 GRIA3 GRIA4 GRIK5 GRINA GRK3 GRM1 GRSF1 GSN GTF2F1 GTF2H3 GXYLT1 GYS1 H2AC6 H2AZ2 HADHA HADHB HAPSTR1 HARS1 HAUS2 HDAC5 HDAC8 HEATR3 HEPACAM HERC2 HIF3A HIGD1A HIGD2A HIP1 HNRNPA1L2 HNRNPC HNRNPLL HP1BP3 HR HSBP1 HSD17B14 HSPB8 HSPD1 HYCC2 ICA1L ICE2 ICMT IFNAR1 IFNAR2 IFT25 IFT43 IGBP1 IL10RB IL17D IL17RA IL17RD IL18BP IL1RAPL1 INIP INPP1 INPP5B INSL3 INSL6 INSYN1 INTS1 INTS15 IPO9 IQCE IQSEC1 IRAK1BP1 IRF4 ISG20L2 IST1 ITCH ITFG1 ITGAE ITGB1BP1 ITPA JAKMIP2 JAM3 JMJD1C JMJD6 JRK KANSL1 KAT8 KATNB1 KATNBL1 KCNC3 KCNH1 KCNIP4 KCTD15 KCTD6 KEAP1 KIAA0930 KIAA1328 KIAA1755 KIDINS220 KIF1B KIF20B KIF3A KIF3B KIF5B KLC1 KLC4 KLHL2 KLHL23 KLHL24 KLHL27 KLHL5 KMT2D KRCC1 KXD1 L2HGDH LAMP2 LAMTOR4 LARS1 LCMT1 LDB2 LFNG LGI4 LGMN LLGL1 LMLN LONP2 LRCH3 LRFN5 LRP1B LRRC23 LRRC37A2 LRRC43 LRRC47 LRRC57 LRRC59 LRRFIP2 LRRTM4 LSAMP LTBP2 LUC7L LUC7L2 LURAP1 LYRM2 LYRM7 LZTS2 MAB21L3 MACROD1 MAGI2 MAGT1 MAN2A1 MAP3K3 MAP3K5 MAP4K4 MAP4K5 MAP6 MAP6D1 MAP7 MAP7D1 MAPK10 MAPK14 MAPK8 MAPT MARK3 MATR3 MAVS MBNL1 MBOAT7 MBTD1 MCAM MCCC1 MCF2L MCM4 MCPH1 MCTP1 MDM4 MEAF6 MECR MED18 MED22 MED28 MEF2A MEF2B MEF2D MESD METAP2 METTL16 METTL17 METTL25B METTL2A METTL2B METTL6 METTL8 MFN1 MFSD11 MFSD12 MGAT4A MGAT5B MICU1 MICU2 MIGA2 MIOS MIS12 MISO1 MKLN1 MKNK1 MLEC MMACHC MMD2 MMP17 MOG MON2 MORN1 MPHOSPH8 MPP2 MPV17 MPV17L MREG MRI1 MROH8 MRPL10 MRPL19 MRPL30 MRPL52 MRPS10 MRPS16 MRPS17 MRTFA MRTFB MRTO4 MT1G MTCL2 MTDH MTFMT MTMR2 MTNAP1 MTPAP MTR MTURN MTUS1 MVD MVP MXRA7 MYO5A MYRF MZF1 MZT2A MZT2B N4BP2L1 N4BP2L2 NAA16 NAAA NABP2 NAE1 NALF1 NASP NBL1 NBPF1 NBPF11 NBPF14 NBPF20 NBPF3 NCAM2 NCAPH2 NCBP3 NCKIPSD NDE1 NDRG3 NDRG4 NDUFB1 NDUFB7 NDUFC2 NDUFV1 NDUFV2 NDUFV3 NEDD8 NEGR1 NEIL1 NEK3 NEMF NF1 NFATC2IP NFIX NICN1 NIF3L1 NIPA1 NIPSNAP2 NKAIN2 NLGN1 NLRP4 NMNAT1 NMT2 NOL9 NOM1 NOP14 NOVA1 NPAS3 NPLOC4 NPM2 NR2C1 NRBP1 NRCAM NRG3 NRXN1 NRXN2 NRXN3 NSD3 NSRP1 NT5C2 NTNG2 NUCB1 NUFIP2 NUP133 NUP42 NUP43 NUSAP1 OCIAD1 OGA OPA3 OPHN1 ORAI2 OSBP2 OSBPL10 OSGEP OSGEPL1 OSTM1 OTUD7B PAAF1 PABPN1 PAFAH1B1 PAICS PAIP2 PALM PAM16 PAQR5 PARG PARP8 PATJ PBLD PCBD2 PCCB PCDH7 PCDH9 PCDHA4 PCDHB9 PCNX2 PCSK7 PDCD5 PDCD7 PDE1A PDE3B PDE4B PDE4DIP PDE8A PDGFA PDP2 PDS5A PDXDC1 PDXK PDZD2 PDZD7 PECR PEDS1-UBE2V1 PEX2 PEX26 PFAS PFKFB3 PFKP PGAM5 PGPEP1 PGS1 PHACTR1 PHACTR4 PHAF1 PHC3 PHF7 PHYHD1 PHYHIPL PI4KA PIAS1 PIAS4 PICALM PIEZO1 PIGU PILRA PIP4K2A PKD1 PKN2 PKNOX1 PKP4 PLA2G4C PLCL1 PLCXD1 PLD3 PLEKHA2 PLEKHA5 PLEKHB1 PLEKHH1 PLSCR3 PNKD POGZ POLN POLQ POLR1B POLR1E POLR2J2 POLR2J3 PON2 POPDC1 PPARD PPIA PPIL3 PPIP5K1 PPM1B PPP1R12B PPP1R21 PPP2R2B PPP6R2 PRDX1 PRELP PRG2 PRH1 PRKAR2A PRKCSH PRKCZ PRKD2 PRKRIP1 PRODH PRPF3 PRPF4 PRPSAP1 PRR12 PRRC2C PRXL2A PSEN1 PSMB2 PSMD4 PSMG2 PSPC1 PSPH PTEN PTGIS PTGR1 PTK2 PTPN18 PTPRB PTPRD PUM2 PVR PXK PXMP4 PYCR2 PYGB QKI QPCTL QTRT1 R3HDM1 RAB11FIP3 RAB11FIP4 RAB1A RAB2B RAB36 RAB40B RAB7A RABGAP1L RABGEF1 RABL2A RABL2B RAD52 RALGAPA1 RALYL RANGAP1 RAPGEF3 RAPGEF5 RAPGEF6 RAPGEFL1 RASA4 RASAL2 RASEF RASSF1 RBBP4 RBBP6 RBBP9 RBCK1 RBFOX1 RBM19 RBM39 RBM4 RBM5 RBM6 RBM8A RBPJ RBSN RBX1 RCN2 RCOR3 RDH13 REEP2 REPS2 RESF1 RFC2 RFFL RFTN2 RHBDD3 RHOA RHOBTB3 RIC8B RILPL1 RIMS2 RINL RIPK1 RMND5B RNF125 RNF130 RNF149 RNF170 RNF207 RNF215 RNF216 RNF220 RNF4 RNFT2 ROCK2 RPAIN RPH3A RPL15 RPL27A RPL28 RPL3 RPL34 RPL35 RPL41 RPL5 RPL7L1 RPP30 RPRD2 RPS20 RPS29 RPS3A RPS8 RRP7A RSL1D1 RSPH3 RTCA RTN3 RTN4 RUFY1 RUFY2 RUFY3 RUNX1T1 RYBP S100A6 S100G SAMHD1 SAMM50 SANBR SBF2 SCAF1 SCAF11 SCAMP5 SCGB1D1 SCHIP1 SCN1B SCPEP1 SDE2 SEC11C SEC13 SEC14L5 SEC16A SEC31A SELENON SELENOP SELENOW SEMA4B SENP6 SERBP1 SERF1B SERF2 SFXN1 SFXN4 SFXN5 SGK3 SGTB SH2B1 SH3BP2 SHANK3 SHC1 SHPRH SIK3 SIN3B SIRPA SIRT2 SLC12A5 SLC12A6 SLC13A3 SLC1A3 SLC20A2 SLC22A5 SLC24A2 SLC25A12 SLC25A16 SLC25A18 SLC25A23 SLC25A27 SLC25A29 SLC25A32 SLC25A43 SLC25A53 SLC27A1 SLC2A11 SLC2A3 SLC30A4 SLC35D2 SLC35D4 SLC35E1 SLC35E3 SLC38A11 SLC44A1 SLC4A10 SLC5A11 SLC66A1 SLC68A1 SLC6A1 SLC6A17 SLC6A20 SLC6A7 SLC7A14 SLC7A6 SLC8A1 SLC9A4 SLF2 SMARCA4 SMARCD1 SMG1 SMIM7 SMPD4 SMYD4 SNAP23 SNAPC1 SNAPC3 SNF8 SNPH SNRNP35 SNRPD3 SNRPN SNTA1 SNTB2 SNTG1 SNX1 SNX12 SNX21 SNX22 SNX32 SOBP SOS1 SPECC1 SPG11 SPG7 SPNS1 SPOCK1 SPOCK3 SPRYD7 SPTAN1 SPTBN4 SRC SRCIN1 SRD5A3 SRFBP1 SRP54 SRP9 SRSF4 SSR1 SSR3 ST3GAL5 STARD7 STK35 STK4 STRIP2 STUM STX17 STX6 STXBP5L STXBP6 SULT1A1 SUMF2 SV2B SWAP70 SYAP1 SYMPK SYNE2 SYNJ2BP SYP SYT1 SYT11 TAB1 TAF1 TAF11 TAF15 TAF1D TAF8 TALDO1 TANGO2 TAPBP TARDBP TARS3 TBC1D8B TBCB TBL1XR1 TBP TBX19 TCEANC2 TCERG1 TCF7L1 TCF7L2 TCFL5 TCP11L1 TCTA TEAD1 TENM2 TERF2 TERF2IP TF TFCP2 TGFBRAP1 TGOLN2 THAP12 THEM4 TIMM13 TIMM29 TIMM50 TIPE1 TLK1 TM6SF1 TM9SF2 TMED4 TMEFF1 TMEM119 TMEM144 TMEM14A TMEM14B TMEM165 TMEM170A TMEM175 TMEM192 TMEM235 TMEM237 TMEM25 TMEM260 TMEM268 TMEM41B TMEM59 TMEM63A TMEM80 TMEM91 TMEM97 TMOD3 TMPO TMT1A TNIK TNKS TNPO2 TOM1L2 TOMM20 TOMM40 TOP2B TOR1AIP2 TP53 TPCN1 TPD52L2 TPM3 TPM4 TPP1 TPRN TPT1 TRAPPC11 TRAPPC4 TRAPPC6B TRIM2 TRIM27 TRIM56 TRIM65 TRIM69 TRIM9 TRIP12 TRMT13 TRMT2B TRMT9B TRNAU1AP TRPC4AP TRUB2 TSLIG1 TSLIG3C TSPAN14 TSPAN31 TTC19 TTC21B TTLL11 TTLL3 TTLL7 TTYH1 TUBA8 TUBGCP5 TUT4 TXN TXNDC15 TYRO3 UBA1 UBAP1 UBE2B UBE2D3 UBE2K UBE2QL1 UBE3A UBE4B UBOX5 UBR2 UBXN2A UBXN4 UBXN7 UCHL1 UCKL1 UNC13A UNC79 UPF3A UPK3BL1 UPP1 USP33 USP34 USP4 USP47 USP48 USP54 UTP6 UTY UVRAG UVSSA VAMP3 VARS1 VHL VPS29 VPS36 VPS41 VPS52 VPS53 VPS9D1 VSTM2A VTI1A VWA8 VWF WBP1L WDR31 WDR4 WDSUB1 WIPI1 WNK2 WSB1 WTAP XIAP XPNPEP3 XPO1 XTBD1 YJU2B YWHAE ZBED8L ZBTB1 ZBTB24 ZBTB25 ZBTB3 ZBTB4 ZBTB46 ZBTB7A ZC3H11D ZC3H14 ZDHHC20 ZEB1 ZER1 ZFP30 ZFYVE16 ZFYVE28 ZGLP1 ZHX3 ZKSCAN1 ZKSCAN7 ZMYM2 ZMYM5 ZNF133 ZNF141 ZNF146 ZNF154 ZNF250 ZNF251 ZNF264 ZNF273 ZNF318 ZNF320 ZNF346 ZNF385B ZNF395 ZNF397 ZNF417 ZNF43 ZNF439 ZNF440 ZNF470 ZNF483 ZNF506 ZNF517 ZNF518A ZNF528 ZNF544 ZNF557 ZNF562 ZNF581 ZNF587 ZNF609 ZNF621 ZNF626 ZNF638 ZNF639 ZNF655 ZNF674 ZNF69 ZNF696 ZNF708 ZNF713 ZNF714 ZNF718 ZNF764 ZNF771 ZNF785 ZNF789 ZNF793 ZNF808 ZNF83 ZNF84 ZNF846 ZNF852 ZNF875 ZSCAN30 ZSWIM1 ZSWIM7 ZXDC ZYG11B
